Paper: PMC5988697
Gene lists read by software from the paper's tables and supplementary files (Rummagene). Names were converted to human gene symbols, whatever the organism studied; row order is not kept.

Column: 41416_2018_94_MOESM2_ESM.doc-0-Antibody
Caption: (see Supplementary methods). Twenty-three markers were measured in this study (Fig. 1a and Figure **S1**)  Supplementary tables
Genes (13): ANO1, ASNS, ATF3, BLNK, CNPY2, DSC2, HSPB1, ITGA6, ITGB4, PDIA3, RPRD1B, SLC52A3, STMN1
